Source: Rummagene, which extracts columns of genes from supplementary tables. Genes are given as human symbols even where the study used another organism, and not in the table's order.

Genes (128): AGBL1 VAT1L GRM7 CCSER1 PARP11 MAP6 GPC6 GUCY1A2 SEMA5A WDFY3 ANKRD50 STARD9 REV3L PHOX2B FGD4 KIZ TESPA1 MSI2 OSTF1 CLSTN2 MXI1 DNAH8 MUC19 PTPRN2 GABRG1 KCNV2 MGMT CPQ IGSF21 PIK3C2G FER1L6 SPMAP2L PRDM11 DNER RRP15 AGAP1 ANKRD44 ATXN1 RBMS3 RALGAPA2 PDE7B EGR2 TMTC2 CLDN14 ADAM2 FYB2 CELF2 ADAMDEC1 GRXCR1 CC2D2A ASTN2 CRACR2A SMYD3 THBS2 KIT PAPPA2 CYTL1 CDH4 PTPRM GNG4 DNAH9 TNR THSD4 PLXDC2 DDAH1 PLEKHA6 SCAND3 BACH2 DNAH5 TMEM132C ADD3 PRKG2 USP12 FRMD3 NPEPL1 GPR12 LRFN2 NPY2R SLC24A2 GALNT18 HDAC9 TET2 EPHB2 WWC2 KCNC4 FXN SH3TC2 VWC2 SVIL AGFG1 LRP1B RGS22 HSD17B3 PTCHD4 PAX3 KCNA2 PCDH15 B3GALNT2 KIF18A NAV2 TMEM132D GPR37 SORCS1 GFRA1 WDR11 PRKN GALNTL6 NUP160 A1CF KIRREL1 RASGEF1A PDZRN4 USP46 CPA6 SCN11A PTPRD CADM2 KCNIP1 SESN3 IRF8 FAM186A ZNF184 PTPRG BMPR1A GABRA2 FSTL5 SCUBE1 XYLB
Column: EVA-16-1773-s001.docx-5-Genes
Caption: European Nucleotide Archive (ENA) accession numbers for alignment files, can be found in Table **S1**  Appendix S1  Click here for additional data file

Paper: PMC10681490
